Source: Rummagene, which extracts columns of genes from supplementary tables. Genes are given as human symbols even where the study used another organism, and not in the table's order.

Genes (10): PER1, SNRPA1, PHKG1, SIAH1, SSH2, SMURF1, RPE, BET1, NLGN3, PPM1A
Column: v1.xml-Table_A_1-Cox-EN

Genes (10): BUB1B, MCM2, PKMYT1, EXO1, BIRC5, TK1, STMN1, TTK, TUBA1B, RBM8A
Column: v1.xml-Table_A_1-Cox-AE

Genes (10): PKMYT1, ELK4, TK1, UBE2C, WEE1, CCNA2, SNRPE, RBM8A, TPM3, BIRC5
Column: v1.xml-Table_A_1-DCAP

Genes (10): RAD21, TK1, EXO1, PKMYT1, WEE1, CCNA2, MCM4, RBM8A, BIRC5, TPM3
Column: v1.xml-Table_A_1-DCAP-XGB

Genes (9): GTF2F2, WEE1, RB1, SNRPB, FLNA, CPB2, PTTG1, VPS36, SUGT1
Column: v1.xml-Table_6-Top_features

Genes (10): MCM4, PSMD4, RFX5, EXO1, FLNA, ULK2, MCM2, FCER1A, SUGT1, TK1
Column: v1.xml-Table_6-Top_features_1

Paper: PMC10638676
